Paper: PMC12661044 (part 11 of 12)
Gene lists read by software from the paper's tables and supplementary files (Rummagene). Names were converted to human gene symbols, whatever the organism studied; row order is not kept.

Column: 41598_2025_23435_MOESM9_ESM.xlsx-GDSC_PDX_TCGA_CYTOi_EC_S2-Gene_Symbol; 41598_2025_23435_MOESM9_ESM.xlsx-GDSC_PDX_TCGA_CYTOi_EC_S4-Gene_Symbol
Genes (745): C1RL RUBCNL TNFAIP8 GDF15 AXL SERPINE2 TRIP6 RIPOR2 SIT1 MMP14 RND3 PLEKHA1 ZNF83 ALDH3A2 BAIAP2L1 RIN2 CELF2 RAG2 LCN2 CST3 IGFBP7 ANGPT1 KRT15 KCTD3 ADGRA2 TUSC1 FSTL1 CLDN1 WWTR1 THAP10 C1S RRAS LY6K CST6 PLCG2 VSNL1 PTPRK LAPTM4B WLS AGR2 HLA-DMA AVPI1 HLA-DPA1 BASP1 LST1 STAP1 FAT1 TSPAN13 AMIGO2 EBF1 RNF130 TCL1B KRT18 EML6 ZNF101 ESRP2 PAPSS2 CD53 TUBB2A ICA1 GNG12 NIBAN3 MT1E PLOD2 CD38 GNAI1 INHBB MS4A3 LTB CD59 EAF2 SVIP ITPRIPL2 CD276 FOXQ1 MYOF SLC67A1 HAPLN1 CAV2 AKNA FGFBP1 FTH1 RASAL3 NMU SCG2 MATN2 MYO1C ESRP1 PCDH9 TAF5 IGFBP6 FAP OAF PIK3CG SELL S100A16 SLFN11 DKK3 RNASEH2B CTNNA1 ITGA4 KCNJ15 ARHGAP45 LEF1 CAMSAP2 STC2 SPOCK1 RAB13 FOXD1 TMEM45A MMP13 GLI3 CAST FOXC1 PRKCB ZEB1 IGF2BP2 DSG3 RHPN2 CD3D SYK CXCR4 TSPYL5 TNFRSF21 SNAI2 MIMS2 PCBD1 HSPA1B SELENOW CDCP1 GSDME GIMAP2 GBP3 PAM TBC1D10C APP GATA6 LITAF ATP1B1 PSMB9 NREP GCHFR ID2 SLC16A3 SCARB2 RHOBTB3 NECTIN2 UPP1 ADRB2 CD48 CXCL2 CD79B S100A10 VIM PAWR SDC1 KRT8 GBP1 CDCA7 LGALS3 CXCL1 LOX KRT5 SDC4 ATP8B1 PDLIM4 ASRGL1 ME1 BLM KRT14 AKR1C1 FOS ARHGAP15 NT5E LAMB2 KRT19 TRIM22 CTSS IL1B C1R ID1 RAB25 NEXN MBOAT2 COL5A1 FERMT3 FCRLA IFI16 ADAM9 CLECL1 PHLDB2 LAMB3 SUSD3 PMP22 CYBRD1 DUSP23 THBS2 PTPRCAP SACK1H SLAIN1 SRGN CDS1 NFIB SLC27A2 TBC1D2 S100A13 S100A11 ITGA6 LAMA3 PERP CD79A KRT6B CD74 GSN HCLS1 DOCK2 FUCA2 LYL1 BLNK ACTN1 ZCCHC7 NNMT C19orf33 SPINT1 LY75 CYFIP2 PLBD1 FZD6 FN1 IRF6 RAB17 TIPE2 SP110 HLA-DRA TOM1L1 MMP1 STARD10 IKZF1 DHX32 GPRC5C LAMC1 GAS2L3 MGLL DUSP5 LMO2 KCNK1 CKAP4 DKK1 PSMB8 PYGL SGK1 CDH13 S100A9 IRF8 S100A14 PLPP3 RGS16 CAMK2N1 LIMCH1 ELF3 AJUBA BLVRB SERPINB3 TNFSF10 DNAJC12 OASL AHR VPS37B TIFA EPPK1 RHOD CFH PTHLH LUM AREG ADGRA3 AIM2 CLIC3 TPBG TBC1D8 CAV1 PLOD1 RIMS3 LGALS3BP EPCAM TM4SF1 ST6GAL1 KRT17 TESC EVI2B RASSF2 HSPA2 TIMP2 ANK3 COXFA4L3 LCK BLK TENM2 CLEC2D ULBP2 COL1A1 CALD1 GPX2 PROCR CD70 P4HA2 TGFBI ZNF22 CDC25A NRIP1 MYO1G SQSTM1 CAPG BCAR3 MTARC2 KRT80 GPR65 SYTL2 MAP7 TNNT1 KIF15 MOCOS ADIRF SEC11C CTSG AKR1C2 CYB5A BMAL2 P2RX5 INHBA SERPINB6 IFI27 TNFAIP3 CNN3 CDC42EP3 PARVA TSTD1 DHRS3 YES1 PDLIM1 RGS18 S100P GOLM1 CASP1 GPR18 CYTIP DUSP4 CCN2 SFN ICAM2 SAA1 PLK2 LY86 DSE SVIL ITGA2 CSTA IL1A HTRA1 MDK POU2AF1 PALLD TEAD4 AK4 TPD52L1 HTATIP2 ALDH1A1 KRT6A ARHGEF5 SLPI ALOX5AP DDR1 GLIPR1 MEST STEAP1 TAF4B CFL2 TESPA1 GPX7 ARHGAP19 CTTN KRT13 PLEK2 SSBP2 CRAT OPTN PIMREG NPDC1 COL4A1 NUPR1 PTPRF CLDN4 CCR7 GJB5 PIK3AP1 FOSL1 CHST2 GYPC RAI14 CRYAB PPIC VRK1 RAB38 TJP1 FOXF2 SHROOM3 EPHA2 PTGR1 JUP LRP11 PRSS23 TGIF1 MPZL2 PXDC1 CTSB PVRIG CXCL8 TNC TCIM MYLK PKP2 VEGFC PLAUR TUSC3 SPATS2L PRXL2C EPS8 HLA-DPB1 PXDN ANXA3 NRROS LAT2 AHNAK2 DCBLD2 COL8A1 COL7A1 RGS20 DSC3 CD52 WDFY4 SIX4 MAP4K1 GCSAM ITGB2 VAV1 ARHGAP23 BIN2 LGMN CDH3 ADM LPXN TNFRSF12A DOCK10 S100A8 GLMP IFIT1 RHOH LIMA1 GAL ASAP2 CD44 NLRC3 TUBB6 MYO6 ALDH1A3 ZHX2 ADORA2B BLVRA CD83 SERPINH1 E2F2 HCST LACTB2 SRXN1 FST SPINT2 NEURL1B FNDC3B RASEF CTSL SERPINB5 KLF5 EMP2 ARHGDIB SLC44A3 TACSTD2 CMTM4 RFTN1 YAP1 SEMA3A BNC1 SHTN1 RGS1 GULP1 CCDC80 CDH1 ITGB5 SACS CCN1 IER3 TLCD1 CD72 ENAH ATP9A CYBA PLSCR1 AEBP1 SAMSN1 MT2A TRAF3IP3 CTSZ HLA-DQA1 LMNA RAB34 ARHGAP30 CD55 AIF1 PPM1H TCF3 S100A6 CD9 APBB1IP COL4A2 TMEM131L EGR1 GPR160 RAG1 PMEPA1 RASGRP2 TAGLN CFAP251 PRR15 SH2D3C S100A2 CORO1A HOXD10 GTF2IRD1 PMAIP1 GTSF1 SPR NR2F2 ARMH1 MARCKS GLCCI1 RHOC RBM47 PTPN22 F3 MECOM CEP15 SULF2 KRT7 SERPINE1 GALNT11 POPDC3 CTSV JCHAIN PLPP2 DAPP1 COL1A2 GRAP SERINC2 GALNT3 SPP1 TMC4 EVL GAS6 NTN4 MAL2 SNX9 WIPF1 SYCP2 GPNMB ST6GALNAC2 DTX1 MICALL2 TCL1A LTBR JUN PRSS57 INPP1 KRTCAP3 LAMC2 SPRY2 FERMT1 DDX60 PTGFRN ACAP1 LAPTM5 TNFRSF17 S100A7 ADA CLDN7 LLGL2 ATF5 ENC1 CTSH GPX8 BCL2A1 PLAAT4 ARHGAP32 EMP1 BAG3 FKBP10 ARHGEF10 LAIR1 KLHL6 RAB32 PRKAG2 TSPAN8 NQO2 SERPINB2 ANXA4 DLK2 BACH2 YBX3 SLA UACA FLI1 FBXO32 HSPA1A EFNA1 CCND1 GNA11 LARP6 GMFG FRMD6 CAPN2 TES COL17A1 CD151 HEBP1 EFEMP1 SELENOP TENT5A ANXA1 CD69 IER5L FAT2 STAP2 RUNX3 CNTRL PPP1R26 FHL2 KLF4 RAB31 CEBPD BACE2 CHI3L2 TEX19 NME3 NCKAP1 SOX9 QPRT MND1 C3 HOOK1 AHNAK RCSD1 MS4A1 PTPRC ITGB1 EFEMP2 ASPH HLA-DMB EMB OVOL2 DSP THBS1 TUBA1A DCK NQO1 MGST3 CTDSPL EGFR SOWAHC IRAG2 PON2 GPR87 PLAU SNX7 LCP2 DSG2 RGS13 LCP1 TRIM2 ANXA2 PRNP TMBIM1 EVI2A WWC1 MISP HVCN1 DEF6 MYB MMP10 SH3PXD2B NCKAP1L IGFBP3 NIBAN2 SGCE FERMT2 CAP2 PPARG COL11A1 OCIAD2 LSR PHLDA1 EXT1 COL3A1 PLAT TCF4 MLF1 PROSER2 PLEK SPARC MAP1B BMP4 MYO1B ITGAL CBR1 PHLDA2 PRXL2A BAMBI TSPAN1 POGLUT3 ACTA2 CST7 COL5A2 GALNT18 NID2 CNKSR3 NLRP11 HES1 TMEM51 OSBPL1A ERRFI1 CTBP2 CBFA2T3 GPRC5A BCAT1 IFFO2 MGST1 AP1M2 RAB11FIP5

Column: 41598_2025_23435_MOESM9_ESM.xlsx-GDSC_PDX_TCGA_DNA_REPi_EC_5-FU1-Gene_Symbol; 41598_2025_23435_MOESM9_ESM.xlsx-GDSC_PDX_TCGA_DNA_REPi_EC_5-FU3-Gene_Symbol
Genes (749): DSG2 PAM GPC2 MGST2 LGMN EFNA5 RAB34 CARD8 SCARB2 SGK1 FBXO43 GPX2 LAPTM5 WIPF1 PHLDA2 FAM114A1 GNG7 CORO1A RBM38 TMEM45A FZD6 TANC1 NAV2 CORO7 WDFY4 LTB EAF2 CD3D SEMA3C CTSB GPR183 WWC1 SUSD3 TSPAN1 TUBA1A INHBB NPDC1 NCF2 CLEC2D CHST11 PLEK2 LMO2 GCSAM CD300A ID1 RAI14 PTPRK ST6GAL1 PDLIM1 PXDC1 EPCAM FLI1 ANXA3 CPE CD52 TNFRSF11B LSR TMEM51 MLF1 SLC17A9 POU2AF1 ADIRF RASSF2 FMNL2 ZNF22 TRIM2 C1S POGLUT3 AIM2 MIMS2 CTTN GATA6 LEF1 SERPINE2 BAHCC1 TPBG C16orf54 LAMC2 PON2 LGALS3 WWC2 SH3PXD2B ELF1 ITGB2 BIN2 COL3A1 DHX32 DKK1 LGALS3BP LY75 ITGA2 BEND5 STAT5A HLA-DQA1 SCG2 GNA11 CDC42BPB IRF8 CBFA2T3 CLDN1 HLA-DPB1 CCN2 TEAD4 FOS PTN UPP1 DAB2 RGS16 TIPE2 SEMA3A DHRS3 SLC43A3 HLA-DMA CTSV TSTD1 ITGAL MICALL2 CYFIP2 SLC43A1 KRT18 ELF3 ALDH1A1 XYLT1 ARHGAP45 RGS1 SMAGP B3GALNT1 CST7 CD53 MEX3A SFN CEP15 GAS2L3 CDH1 TWF1 CST6 JCHAIN TOM1L1 IKZF1 PROCR RAB31 ME1 SLC16A4 COL4A1 ARHGDIB GPRC5C ITGA6 RHPN2 NCKAP1 PTPN6 MOB3A GDF15 ANXA5 GSN MAP7 PAG1 TNFAIP3 TM6SF1 PLOD2 AASS MITF CAMSAP2 CRYAB BCAR3 KLHL6 GPX8 EMB PLEK FKBP10 ID4 ARHGAP30 IRAG2 ARMH1 FLNC AHNAK2 FGFBP1 STAP1 CTHRC1 IGFBP7 RABGAP1L DUSP4 RILPL2 SLPI EVI2B CRIM1 PTGFRN KRTCAP3 PLEKHA1 LY86 GULP1 TNNT1 AKNA CDH3 AJUBA TCL1A NPY MAP1B TUBB2A APP POU3F2 PPP3CC UGCG KLF5 PMP22 CD69 DAPP1 FRMD6 CST3 SACK1H ATP9A PLK2 CLIC3 TMC4 ADGRA3 ANXA1 SERTAD4 CTSS PTGR1 THBS1 DLC1 SYK NREP SELENOW CD79A CALD1 TJP1 BST2 ADM PPP1R26 TLE1 TUBB6 FSTL1 HLA-DPA1 RASEF PPIC NUP210 MLPH ICA1 LCP2 AIF1 CXCR4 STARD10 EGR1 ST14 FHL2 IER5L AHR GLCCI1 HVCN1 HLA-DRA LAMC1 TAF4B ATP1B1 PXDN RIN2 CTSG MATN2 JAKMIP2 CDH2 GALNT3 KCNK1 MAP4K1 TSC22D1 PDP1 MANBAL CMTM4 PAWR ARL4C S100A4 RAB25 ERRFI1 PLAT IGFBP6 LAPTM4B FOXC1 SOX9 MECOM SLA MND1 GIPC1 LTBR KRT81 RBM47 TUSC1 AEBP1 NFIB GRP TACSTD2 ANXA4 LIMA1 MGLL SIT1 F3 CD38 ASPH KRT15 EDN1 ITGA4 KLF4 FN1 DSP CTBP2 RND3 SERPINE1 SULF2 CD59 HCLS1 GALNT11 CD86 GTSF1 CAV1 SNX9 NRIP1 MGST1 TSPAN13 FNDC3B KRT19 BLVRB GNG11 SHROOM3 PDE7A MET CD44 NLRC3 ADAM9 TBC1D10C ESRP2 CTNNA1 ITGB1 CAV2 ANXA6 AGR2 MTCL1 S100A6 MBOAT2 SPINT2 RFTN1 TNFRSF12A HOXD13 INHBE C1R TNF HSPA1A CD55 IL21R ADGRL2 PIMREG KRT8 FOSL1 TRIP6 SH2D4A GNG12 RASGRP2 C3 BLNK SOWAHC IFTAP NR2F2 BACE2 ARHGAP15 LAT2 PAPSS2 PALLD FARP1 YES1 AMIGO2 ADORA2B ENC1 LST1 BATF ITPRIPL2 AHNAK TRNP1 EMP1 FNBP1 CRIP2 VASN RHOC CDS1 DTX4 PHLDA1 PCBD1 SDC1 TSPAN4 ACAP1 LIMCH1 TPD52L1 MEF2C CTSL SQOR NIBAN2 CAP2 EMP2 IFI16 ACSL5 IGFBP2 VAMP8 STAP2 TBC1D2 EFNA1 SNX7 LAMB1 ATF5 CNTRL CTSZ BLK FERMT2 SH2D3C SPRY2 CLIP4 PXK FAM241B FUCA2 SERINC2 GIMAP2 DNAJC22 POPDC3 IER3 IQGAP2 TCF4 HACD1 PTPRCAP SERPINB1 GMFG SDC2 LRP11 TACC2 AFAP1 LCN2 COL4A2 RGS20 S100A2 CLDN7 CYTL1 PLPP3 SLFN11 ENAH LOX JUP CD9 TCIM MYLK S100P E2F2 RHOD IFI6 SNAI2 LYL1 CXCL1 FAT1 CDKN2A SGCE OSBPL1A S100A11 UGT3A2 PTPN7 GOLM1 GPRC5A VIM ZNF462 FBXO32 COXFA4L3 TMEM131L PLCG2 RHOBTB3 TUBB2B LOXL1 PVRIG GRAMD2B MAL2 TESPA1 LUM PIK3AP1 TNFRSF17 STEAP2 TRIM22 BATF3 MGMT MYO1G PLAU MDK COL8A1 S100A10 TLCD1 HSPA1B ITGB5 IFI27 LAIR1 PTPN22 ALDH1A3 ANKRD1 CELF2 CENPV PRKCB CAMK2N1 DUSP23 MS4A1 MLLT11 SERPINB5 PRSS23 AKR1C1 ADA P4HA2 CEBPD KRT80 RRAS IL18 N4BP2L1 FES RAB13 AREG CFL2 AP1M2 P2RX5 ADAMTS1 ASPHD1 DEF6 WIPI1 LAMA3 EFEMP1 MOCOS IFI30 SERPINH1 PDGFC BCL9L RAB11FIP5 LPXN PTPRM SLAIN1 PLLP RBM11 HCST VAV1 SERPINB6 TSPAN33 EPSTI1 ST8SIA4 NCKAP1L JUN MYO1B EBF1 FTH1 IGFLR1 GPX7 LCP1 ARHGEF5 YAP1 PRXL2A METRN NTN4 CD70 BMP4 PSMB9 DUSP2 SPOCK1 CCDC28B CLDN4 HLA-DQB1 CAPN2 SIX4 SATB1 COL1A2 CD74 ST6GALNAC2 PYGL BLVRA S100A14 SAMSN1 CDCP1 CCN1 CYTIP TGIF1 PTK2 ID2 RNASEH2B DOCK10 TMBIM1 IGFBP3 ABCC3 EXT1 AVPI1 MFAP4 TFAP2B NRROS FOXD1 PARVA HS3ST4 CD151 BAMBI PTPRC P3H4 CD276 CTDSPL SRXN1 SHTN1 LAMB2 CD48 CCDC80 RCSD1 GAS1 NNMT PERP IGF2BP2 SPR TGFB1I1 CNN3 HSPA2 TIMP2 CKB TFPI SSBP2 UACA TNFRSF21 HEBP1 PRKAG2 RUBCNL CNKSR3 TNFAIP8 GSTA4 EVI2A PIK3CG S100A16 NECTIN2 AXL WWTR1 AKAP12 SPP1 DCBLD2 VEGFC C19orf33 HYI GPR18 NECTIN3 CKAP4 CXCL2 PLBD1 CSK LARP6 ASAP2 MEST GNAI1 COL18A1 TRAF3IP3 NELL2 TMEM98 EPHA2 BDNF TENM2 RAB17 S100A13 ARID3A LMNA GAS6 FAM117A ACTN1 TUSC3 CD79B NQO1 BLM EPS8 PLCL2 RASAL3 PMEPA1 NT5E GTF2IRD1 SRGN RAG1 ESRP1 CCL3 TESC CCL5 ICAM2 PLEKHO1 KRT7 ATP8B1 TIFA BCL11B FJX1 BCL2A1 NUPR1 APBB1IP DNTT MYOF TPST1 AKR1C2 CHI3L2 BAIAP2L1 HTRA1 TNC STEAP1 HES1 MCOLN2 RAB32 TSPAN8 PRKD1 FOXQ1 RUNX3 MARCKS ANXA2 THAP10 SPATS2L SPARC ITPR1 CLECL1 SVIL PNMA8A GYPC SYTL2 ALOX5AP CCND1 MYO1C ARHGEF10 ARHGAP29 PCDH9 NRN1 TPM1 BAG3 ZNF671 MT2A PLPP2 RHOH HOOK1 MYB GPR65 DDR1 HTATIP2 IFIT1 DOCK2 TGFBI SPN RGS13 PPARG PPM1H AMER2 SDC4 TM4SF1 SH3D19 PTPRF PHLDB2 CCND2 WLS CCR7 CYBA MYO6 ALDH5A1 PROSER2 PRAC1 FERMT3 NMU

Column: 41598_2025_23435_MOESM9_ESM.xlsx-GDSC_PDX_TCGA_EGFRi_EC_Cet_S2-Gene_Symbol; 41598_2025_23435_MOESM9_ESM.xlsx-GDSC_PDX_TCGA_EGFRi_EC_Cet_S4-Gene_Symbol
Genes (939): NCKAP1 SPOCK1 ADGRA3 KRT19 FHL2 MSANTD3 CTBP2 AHNAK GPR65 SHTN1 SEMA3A CBR3 APBB1IP FXYD3 LAPTM4B GSTA4 BACE2 NMU CNKSR3 CEMIP2 YES1 VEGFC FGD6 TM4SF1 PRKAG2 MCOLN2 ARHGAP30 KRT4 CD3D BLVRA FAP ASPH ITGB2 RFXAP ANXA5 COL6A3 CPE TMEM98 RHPN2 UPP1 CD48 IL21R NFIB SFN CALB1 SACK1A MXRA7 OLR1 DUSP2 FAT1 GPRC5A KRT13 LSR CAP2 GALNT18 ATP8B1 LRRC1 GNG12 TGIF1 KLF4 GRHL1 TMEM131L NNMT AHR PLSCR1 FN1 ADIRF SERPINB1 POU2AF1 CD300A PLEKHO1 ARHGAP29 CTSV AKNA SNAI2 CSK CALD1 RAG1 CMTM4 MYO6 PCDH9 DSP DNAJA4 EVI2A CLDN1 GPR87 MECOM FZD7 FSTL1 IRF6 ASAP2 FERMT3 RNF182 MGAT4B S100A14 DUSP23 SHROOM3 GNA11 FAT2 VSNL1 RHOH CST6 TSPAN5 PLS1 CCDC80 ARHGAP45 EPS8 FGFR3 TPD52L1 FUCA2 CAPNS2 COL17A1 KRT15 AQP3 PRXL2A TNFAIP8 HLA-DQA1 KRT7 GJB6 GJB3 TJP2 RAI14 KRT23 ZNF750 RNF130 DPYSL3 PTHLH TNFRSF17 NR2F2 TPBG GNAQ F3 LIMCH1 XDH MICALL2 COL7A1 ASPHD1 LCK MGST3 RAG2 DCBLD2 LY75 PLAUR TSPAN1 ERP27 FST FGFBP1 MYO1G SERPINH1 CYFIP2 SQSTM1 EAF2 NREP FARP1 CD37 IRF8 IER5L SPINT2 ARHGAP23 ZFP82 DACH1 GIPC1 CLMB PHLDA1 TRIM47 PTK2 NLRC3 CNN3 SVIL GBP6 ITPRIPL2 BLNK LARP6 LYPD3 TPM1 TGFBI MARVELD3 UCHL1 EFEMP1 AHNAK2 PLIN2 CAMK2N1 OAT IGF2BP2 LURAP1L MYO1B FOXE1 ANXA1 RBM38 HVCN1 TJP1 C1R HLA-DRA TUBB6 MICAL1 HLA-DMA RASGRP2 BHLHE40 IFI27 CD53 LAMA3 TIFA MBOAT2 BCAR3 ZBTB38 IKZF1 FKBP10 TANC2 TRIM29 RBM47 RHOV MEF2C SSBP2 SNX9 CD59 IFI16 TEAD4 PRKCB PALLD LAT2 TUSC3 CORO2A CXCL16 LITAF CRYBG2 SRGN CTSB P2RY2 INPP1 TNC CELF2 DCK CCN2 SOWAHC CHI3L2 BNC1 SH2D4A AFAP1 AKAP12 TANC1 EFNA1 SLPI IFTAP DENND2D GPX7 FAM117A S100A9 DTX1 TP63 DTX4 MAP7 EDN1 GBP3 SEMA3C ANXA4 PDE7A ZBED2 GNG11 RAB17 AKR1C1 KLK5 IRAG2 DSC2 PPP1R13L SQOR S100A11 HLA-DMB GATA6 CTHRC1 SELENOW SLAIN1 PMEPA1 EPHA2 MYLK TNFRSF11B GPR18 PIK3CG PHLDA2 CHGA SIX4 FTH1 DLK2 CNTRL JCHAIN ARHGEF5 RRAS C1orf198 SERPINE1 TUBB2A FOSL1 CD52 PLEK PLAU TMEM40 GRB7 RABGAP1L FAM114A1 LY6K DNTT GRAP SLC43A1 AGR2 TRIM22 PTPN22 QPRT DSC3 CCDC28B TFAP2C CORO1A ALDH1A1 DMKN BTG2 MLPH BLK DKK1 HSPA1A SCARB2 HTRA1 CXCL8 VAV1 WNT10A ZNF671 CASP1 PDZK1IP1 LY6D FOS AP1M2 LIMA1 PTPN6 EMB S1PR5 PRKD1 FAM216A OCIAD2 NRN1 MISP LTBR F11R PRKCH EVA1A KDF1 CD19 ALOX5AP ZNF107 EML6 ALDH5A1 NQO2 CADM1 EPPK1 SERPINB2 CDCP1 TCF4 CNRIP1 PPP1R26 TSPAN15 CDS1 PRSS8 TENT5A GTSF1 ACTN1 ANKRD1 NHSL3 MITF USP43 MIMS2 SORL1 OSBPL1A CLDN7 ARMH1 STX2 RAB34 NUPR1 HPCAL1 AK4 PROCR SEMA4A FOXF2 TWIST1 RAB11FIP5 CTTN LEF1 COXFA4L3 POGLUT3 ITGA4 HMGB1 BLVRB LOX PON2 PHLDB2 MMP14 KLHL6 SACS PYGL KCTD1 SDC2 GIMAP2 AREG NECTIN2 VIM CXCR4 EXT1 CLDN4 SPARC GPX2 GULP1 ST6GALNAC2 RNASEH2B RFTN1 CTSS IER3 TBC1D10C WLS AVPI1 MARCKS DUSP4 MYB SNX7 HES1 FERMT1 TMEM45A WDFY4 PLPP3 SLC44A3 AXL PLOD2 CRYAB TSPAN13 LCP2 KRT8 CD44 WWC1 TUBB2B CRABP2 CD151 CDH2 NCKAP1L MAP4K1 PLBD1 DNAJC12 AIF1 DDR1 FOXQ1 PLEKHA1 THAP10 ARRDC1 ANXA6 LAD1 CBFA2T3 PTGES EBF1 SAA1 MGLL STAP1 PKP1 APP JAG2 NQO1 ADORA2B MMP13 CTSL KCNK1 SH2D3C RNASE4 RASEF JUN DSG2 GJB2 EVL IL20RB BATF TIPE2 ADA SSH3 MND1 FBXO27 CEBPD PPIC BAG3 PMP22 SYTL1 CD27 STAMBPL1 TMEM51 SOX9 MDK TRIM2 LYPD6B ANXA2 FOXD1 PLEK2 KRTCAP3 CLIC3 HLA-DPB1 PAPSS2 PTPN12 ZNF100 CAPG TES JAG1 JUP TESC SULF2 PTGR1 CASP4 MET CD63 ZNF22 LAMA5 AMIGO2 FOXA1 NIBAN2 P4HA2 ALDH1A3 TRAF3IP3 MLF1 ARHGAP15 RAB20 THBS1 SELL FCGRT LMO2 LLGL2 LCP1 ATP1B1 CD69 CYBA GEM ALDH3A1 SCG2 TACSTD2 ARHGEF10 ZNF92 ZNF462 COL4A1 CTSH RHOD ACSL5 AJUBA MGST1 QSOX1 PVRIG ZEB1 PATJ C1orf116 ALDH3A2 SH3PXD2B CYTIP ERRFI1 SCG5 EMP3 HEBP1 GJB5 DUSP6 HOOK1 GSN INHBB ASS1 SERPINE2 LAMB3 RCSD1 FZD6 IRX2 PDGFC NECTIN3 RASAL3 ABLIM1 GAL FYN EPB41L4A EPS8L2 LTB TAF4B SLC67A1 CLEC2D RASSF2 WFDC2 GCSAM DUSP5 GAS2L3 SOCS6 TUBA1A BACH2 SPRR1B SLA LGALS3 CDC42BPB TRIB2 CD79B ADM LUM TLE1 IGFBP3 RHBDL2 KLC3 CDC42EP3 TFPI TRNP1 BASP1 FBXO32 CLECL1 PXDC1 PRSS16 LAMB2 CHMP4C NUP210 YAP1 MTCL1 GALNT11 MT2A LST1 CCND1 C1S N4BP2L1 COL1A2 GNG7 CEP15 DHX32 S100A7 LPXN ME1 PAWR COL8A1 STEAP1 SGCE GNPDA1 ENAH TSTD1 RAB32 STARD10 CSTA CA2 SUSD3 E2F2 GPNMB BCL7A DSG3 STAP2 CRY1 HSPA1B DLC1 ATF5 DEF6 TMBIM1 PAM LACTB2 GAS6 MMP10 DOCK2 S100A13 CTSA RIN2 TLCD1 EMP2 CKAP4 CAST IL1B INSM1 GPRC5C CDH3 ABCC3 TGFB1I1 ITGB5 C3 MOCOS SGK1 CYP24A1 EGFR NPDC1 GTF2IRD1 FLNC GOLM1 CD109 TSPAN4 BAMBI LAPTM5 IFIT1 TBC1D2 PYCARD LAMC1 LGALS3BP SERPINF1 SPRY2 RAB31 KLK8 CD276 NFKBIZ PRRG4 PNMA8A ICAM2 ATAD5 HLA-DPA1 EGR1 RAB13 IGFBP6 EMP1 DOCK10 DDX60 C19orf33 HOXB2 CDH1 GDF15 P2RX5 WWTR1 S100A16 TMEM158 PKP2 CD74 ELF3 ACAP1 TIMP2 LY96 SACK1H STC2 IL18 KRT14 SACK1B CCR7 PTPRK RND3 ITGB1 GAS1 SPATS2L HTATIP2 S100A8 GYPC RUBCNL RGS16 NAV2 CYP1B1 CTDSPL CD79A KRT6B ITGA6 GLCCI1 KLF5 SDC4 LMNA ATP9A ZNF165 CKB S100A10 ENC1 LDLRAD4 EVI2B MS4A1 MT1E HCST MUC20 PRR15 OVOL2 KRT17 MAP1B PARVA PSTPIP2 ZCCHC7 ITGB6 DAPP1 CST3 ADRB2 MAPK13 NTN4 C16orf54 HACD1 KRT18 RIPOR2 PLCL2 RIMS3 VAMP8 PAG1 SNX24 GMFG PLK2 P3H4 MGST2 CAPN2 HSPA2 OPTN PPARG IL1A PPP1R14C S100A6 PTPRF ST6GAL1 SYTL2 SDC1 SPR SERPINB5 RAB25 TWF1 S100P RHOBTB3 TOM1L1 PIMREG LY86 TUSC1 GALNT3 S100A2 ID1 DAB2 KRT80 PTPRM TAF5 GRB10 CCN1 SERTAD4 TESPA1 FOXC1 SPINT1 NIBAN3 LCN2 LAMC2 RAB38 PRSS23 CFL2 TP53I3 SCEL WIPF1 CD72 POPDC3 SH2D3A PLOD1 TEX19 ESRP2 CAV2 RGS13 LAMB1 PLPP2 ANXA3 ITGAL CFAP251 MLLT11 PERP FLI1 TNFRSF21 COCH FNBP1 HCLS1 AKR1C2 UACA ST14 GNAI1 NT5E TUBA4A EHF TMPRSS4 RUNX3 MYO1C KRT6A CD83 DHRS3 RHOC SERINC2 TGFBR3 TINAGL1 PLCG2 SPN ANK3 SPP1 LYL1 FCRLA CD9 IGFBP7 PI3 SYK FERMT2 SMAGP CD22 BMP4 GCHFR FNDC3B KRT81 DUSP1 PYGB CRAT SIT1 SAMSN1 MPZL2 COL4A2 CBR1 TCL1A FYB1 ARHGAP19 MATN2 TSPAN8 LRP11 TNFRSF12A FRMD6 EPCAM MAL2 BAIAP2L1 MYOF HES6 ITGA2 CXCL1 PROSER2 PTPRC ANO1 COL18A1 RGS20 KHDRBS3 GRAMD2B ARL14 PRXL2C CTNNA1 TNFSF10 SRXN1 ARHGDIB CXCL2 NRROS LGMN ZNF101 PTPRCAP LDAF1 LATS2 ELF1 ARL4C TRIP6 PLAT OTUD1 LOXL1 GPX8 MMP7 ESRP1 PCBD1 TNNT1 SERPINB6 PIK3AP1 CD38 CHN1 PTGFRN PDLIM1 CTSZ PLAAT4 TMC4 ADAM9 BDNF RRAGD KRT5 CAV1

Column: 41598_2025_23435_MOESM9_ESM.xlsx-GDSC_PDX_TCGA_CYTOi_EMC_S1-Gene_Symbol; 41598_2025_23435_MOESM9_ESM.xlsx-GDSC_PDX_TCGA_CYTOi_EMC_S3-Gene_Symbol
Genes (662): SPR AJUBA BNC1 NIBAN3 MGLL LY6K RAI14 KRT7 PPM1H RASAL3 CCN2 GBP1 CDC42EP3 CELF2 ALDH1A1 S100A10 APBB1IP NFKBIZ CCDC80 KRT13 EPHA2 NME3 PPP1R26 CYP24A1 HLA-DPA1 AK4 STC2 CHI3L2 INPP1 SH2D3C AVPI1 HEBP1 PLPP2 HOOK1 FERMT2 SEC11C ZCCHC7 ZHX2 GPX2 CTSV GNAI1 EPCAM WIPF1 LOX SPINT2 DDR1 CNTRL PIMREG FLNB BASP1 AIM2 AP1M2 LGALS3BP TSPAN8 KLF4 ADGRA3 COL7A1 GBP3 FERMT3 WLS CXCL1 CLEC2D P2RX5 ARHGAP32 RHOD PLAT PLAAT4 JAKMIP2 KRT18 GNG12 ITGA6 RND3 SPARC TAGLN CDC25A AKR1C1 SCEL PRNP SLFN11 SERPINB2 TMBIM1 MBOAT2 PRR15 SLC16A3 MYLK S100A16 RHOBTB3 OSBPL1A FAT1 GALNT11 SERPINE1 THAP10 DNAJC12 S100A6 TNNT1 PLAU FLI1 PCDH9 NIBAN2 SNX9 EVL RGS16 KRTCAP3 SCARB2 FOXF2 FILIP1L ITPRIPL2 PARVA COL1A1 NECTIN2 NEURL1B FOS CTSL KHDRBS3 SERPINH1 CD48 ANXA2 FCRLA SDC4 ULBP2 LCP1 FERMT1 SYTL2 RIMS3 MOCOS CTSH VAV1 MAP7 CXCR4 RAG1 ZEB1 LGALS3 ANXA1 SYCP2 CYFIP2 NQO2 GIMAP2 GRAP SVIL C1R GCSAM TIMP2 PIK3AP1 TRAF3IP3 MYL9 NRROS DEF6 MATN2 PRXL2C DKK1 SEMA3A IL1B RGS20 ATP1B1 HTRA1 BCAR3 MGST1 LPXN LMO2 KRT6A TGFBI CD74 HLA-DMA PLK2 JUP AGR2 LAMA3 SPRY2 PRXL2A LGMN EFEMP1 GMFG S100A2 OPTN EMB ENAH CDCA7 IGFBP6 CD9 LAMB2 FKBP10 TPBG MPZL2 CTBP2 SIX4 PTPRK PTGFRN TMEM40 SULF2 CDH1 CRAT DUSP4 CD59 PXDN CD72 RAB31 DUSP5 GATA6 GLCCI1 PLAUR CYB5A SGCE PTPRF PAWR EFEMP2 KCNJ15 COL5A2 PMP22 ARMH1 HTATIP2 TLCD1 HES1 SAMSN1 YES1 F3 BACE2 COL5A1 CD44 SOX9 PRKAG2 ARHGAP45 SRXN1 PLBD1 AREG OAF MICALL2 GAS6 SLAIN1 BMAL2 PLEK2 DSG2 S100A13 SH3PXD2B RRAS GSDME CHST2 ELF3 LARP6 RAB34 PLPP3 KRT19 FHL2 BAIAP2L1 QPRT NR2F2 GYPC TNFAIP3 AHNAK NFIB HLA-DPB1 MYO6 LAPTM5 CTSS RUNX3 COL11A1 ARHGEF10 SACS PCBD1 CFH ADA FAP KIF15 CTSZ FN1 BMP4 SNX7 MYO1B S100A14 MIMS2 ARHGEF5 LTBR ICAM2 SERPINE2 RBM47 ANXA3 MMP1 LAMB3 DSC3 CD55 COL4A2 IFI27 CTTN CTSB CORO1A PROSER2 MYB FGFBP1 FRMD6 C1S ADORA2B SHTN1 TMEM51 TAF4B ADGRA2 OCIAD2 POGLUT3 RIN2 FZD6 LAMC1 HSPA1A NT5E ZNF22 PALLD SP110 RNASEH2B KCTD3 SOWAHC GPX8 DOCK10 WDFY4 EDN1 FSTL1 RAB32 NUPR1 CD276 SLC27A2 TMEM131L CDH13 NLRP11 CDS1 PDLIM1 FOSL1 ADAM9 IER3 PVRIG SPINT1 TEX19 PDLIM4 SVIP LMNA ME1 MEST CNN3 C1RL CNKSR3 TRIM2 ADRB2 CD53 SNAI2 ICA1 ID2 TBC1D2 KLF5 SELENOP PXDC1 ITGAL YAP1 CDCP1 SLA SUSD3 TGIF1 PTGR1 PLSCR1 LIMA1 LDAF1 SELL GALNT18 MMP14 CLIC3 NMU E2F2 LRP11 FYN PIK3CG PSMB9 P4HA2 EMP2 TACSTD2 GPNMB CFL2 LUM NCKAP1 MAP4K1 RIPOR2 SSBP2 EML6 MT1E ERRFI1 AKNA PYGL TNFAIP8 BLM ANGPT1 KRT6B SH2D4A THBS2 TBC1D10C ATP9A TCF3 DLK2 GOLM1 SLCO1B3 AEBP1 NRIP1 DCK TES LAT2 UACA PPIC POPDC3 ODC1 DHRS3 RASSF2 PSMB8 CAMSAP2 CAPN2 GLI3 RAB11FIP5 COL8A1 SERINC2 COL1A2 ALDH1A3 AMIGO2 FOXL2 MAP1B VPS37B DSP LEF1 DDX60 SHROOM3 EGFR TMC4 NTN4 DSG3 BAMBI VRK1 GTF2IRD1 DCBLD2 UPP1 TRIM22 OASL NID2 PAPSS2 SDC1 HVCN1 NLRC3 CTNNA1 SRGN WWTR1 HCLS1 FBXO32 RHPN2 DSE DOCK2 ST6GALNAC2 PLOD2 TNC CAP2 RASEF TJP1 PKP2 CCN1 ASPH EGR1 TUBB6 ID1 MYO1C GPRC5A FOXC1 DHX32 GJB5 CAST PHLDB2 EXT1 CAV2 ASRGL1 EVI2B PLCG2 PPARG KRT8 ATP8B1 ATF5 PRKCB GDF15 SYK TAF5 LLGL2 TSPAN13 WWC1 SERPINB6 TRIP6 MLF1 TUSC3 RUBCNL CD3D CEBPD CBR1 PLOD1 IRF8 LAMC2 CRABP2 PTPN22 JUN LSR SFN GPRC5C IRF6 ST6GAL1 C19orf33 LCK SLC44A3 POU2AF1 ZNF101 NPDC1 MARCKS TCIM EPPK1 RNF130 LTBP2 HLA-DMB STEAP1 GALNT3 EPS8 MMP10 VEGFC STARD10 SCG2 ITGA4 LDHB BLVRA BLVRB PMEPA1 KRT5 STAP2 COL17A1 CBFA2T3 CTDSPL KRT14 KRT15 LACTB2 KRT17 ANXA4 GULP1 C3 DTX1 TBC1D8 ANXA10 BIN2 THBS1 SLC67A1 TNFRSF12A LAPTM4B TENT5A FOXQ1 AHNAK2 CAMK2N1 BAG3 ASAP2 RCSD1 HSPA1B ENC1 EMP1 COL3A1 PRSS23 CD83 TEAD4 LYPD6B YBX3 CDH3 SAA1 FNDC3B ANK3 APP CST3 MUC20 RAB38 ARHGDIB ADM INHBB CASP1 ARHGAP29 CYBRD1 SGK1 KRT80 CD151 EAF2 AXL CKAP4 ITGB2 IGF2BP2 RHBDL2 ACAP1 CYBA S100A7 RAB17 ACTN1 ITGA2 CXCL2 PLEKHA1 SACK1H DUSP23 IFI16 PAM GNA11 ESRP2 CDA OVOL2 TUBB2A CALD1 FTH1 FAT2 PTPRC ITGB1 COL4A1 COL18A1 NEXN FUCA2 ACTA2 LIMCH1 CEP15 CCND1 MND1 GLMP DKK3 CLDN7 VSNL1 MECOM GPR160 ARHGAP30 AKR1C2 CD70 TM4SF1 SQSTM1 MYOF AHR TCF4 NQO1 ITGB5 MYO1G TESC MISP MMP7 CLDN4 ALDH3A2 MDK TOM1L1 LY75 CLDN1 CAPG GAS2L3 IRAG2 TMEM45A SERPINB3 VIM HSPA2 EFNA1 INHBA IFIT1 RAB13 TIFA LYL1 RAB25 ARHGAP23 ZNF83 PHLDA1 SELENOW TNFRSF21 SPATS2L GSN LITAF CFAP251 RFTN1

Column: 41598_2025_23435_MOESM9_ESM.xlsx-GDSC_PDX_TCGA_CYTOi_EMC_S2-Gene_Symbol; 41598_2025_23435_MOESM9_ESM.xlsx-GDSC_PDX_TCGA_CYTOi_EMC_S4-Gene_Symbol
Genes (635): ITPRIPL2 VIM MAP7 RBM47 RUBCNL NT5E CD53 LAMB2 ARMH1 ID1 ITGAL S100A10 FTH1 ITGA4 MOCOS LTBR ARHGAP32 CCN2 CKAP4 THAP10 SYTL2 MYO1G KLF4 TES ZEB1 THBS1 PMEPA1 CAMK2N1 DEF6 AEBP1 PHLDB2 SYCP2 OSBPL1A RHOD KRT19 CTBP2 DSE FOS CORO1A CDH13 GULP1 FUCA2 DTX1 RCSD1 MPZL2 TMBIM1 TENT5A LAMA3 NRROS DHRS3 PRNP LGMN ARHGAP30 ARHGDIB PIK3CG AKNA LSR SOX9 BAMBI TNFRSF21 GSN GPNMB ANXA2 MDK FGFBP1 ASPH PYGL GLMP EMP2 CELF2 PLEKHA1 CHI3L2 HES1 SERPINE2 ANGPT1 PTGFRN CDS1 NUPR1 SULF2 PLAT TRIM22 RUNX3 YES1 PAWR ADGRA2 PXDC1 NTN4 EVL CBFA2T3 SLA RAB11FIP5 GLCCI1 BNC1 HTRA1 RND3 COL8A1 INPP1 TRAF3IP3 NME3 MYB PMP22 CLIC3 COL7A1 KRT6B LPXN TEAD4 FERMT2 GTF2IRD1 NMU CNTRL RGS16 AK4 COL1A1 MIMS2 MAP4K1 HTATIP2 SELENOP ICAM2 NID2 MLF1 CD72 LUM CXCL2 ZNF22 EFEMP1 TBC1D10C CFH ALDH1A3 MYLK NQO1 CD74 IGF2BP2 C1S ERRFI1 PPIC IER3 RIMS3 PRSS23 KRT17 ZNF101 AGR2 CTSV EXT1 ACTA2 HLA-DMA ENC1 SHROOM3 NRIP1 AKR1C2 LARP6 HLA-DPB1 OASL SVIP BIN2 EPS8 DCK BLVRA TEX19 GATA6 GPRC5A IFI16 ANXA3 LAMB3 TJP1 FERMT1 TGFBI PTGR1 APBB1IP SCG2 F3 SERPINB2 CAPN2 AIM2 ACAP1 AMIGO2 SEMA3A CD70 STARD10 GALNT18 GDF15 GALNT3 PDLIM4 PLEK2 CYBRD1 IGFBP6 FNDC3B RAB34 TMC4 GLI3 SERINC2 SNX7 HCLS1 KRT80 ATP9A NECTIN2 HVCN1 SAA1 CAPG C19orf33 LIMA1 GOLM1 PRKCB APP SELENOW DUSP4 KLF5 LGALS3 ITGA2 PRXL2C PTPN22 LAPTM5 ST6GAL1 DKK3 TMEM51 CD48 TAF5 FLI1 TCF3 GAS6 PRXL2A MGST1 PXDN CLDN7 PSMB9 MYO1B RAG1 ZNF83 SERPINB6 SQSTM1 LAT2 MGLL CYB5A P2RX5 PTPRC TBC1D2 LRP11 PARVA RNASEH2B RHPN2 PIMREG KRT18 ICA1 ZCCHC7 VPS37B THBS2 GAS2L3 PTPRF IRAG2 TESC DUSP23 AHNAK2 AHR PLPP3 SFN PLAUR ACTN1 RHOBTB3 NEXN C1RL BACE2 SDC1 BMAL2 CD9 WDFY4 COL5A1 CCN1 PLOD1 CBR1 CNKSR3 KRTCAP3 ANXA4 TUBB2A SH2D3C TCF4 FZD6 FCRLA EAF2 SP110 DHX32 PLPP2 LEF1 NR2F2 LMNA LLGL2 CST3 ATP8B1 EML6 SVIL PPM1H NLRC3 ANK3 C3 ADORA2B PKP2 CDC25A IFIT1 MATN2 CTSH DOCK2 PLAAT4 WLS TNNT1 SERPINE1 NFIB BCAR3 HEBP1 VSNL1 IFI27 LACTB2 ALDH3A2 SNX9 LAMC2 CTSS ELF3 KRT8 SDC4 MMP10 SLC67A1 RASSF2 PSMB8 CNN3 TCIM ITGB5 NQO2 CXCR4 MISP GPRC5C TNFAIP3 ARHGAP23 SPINT2 SERPINH1 LYL1 YAP1 JUP P4HA2 CDCP1 TMEM131L GMFG SYK MYO1C EMP1 GALNT11 FHL2 GJB5 HSPA1B MYOF LAPTM4B DSG3 RRAS YBX3 S100A6 CHST2 CTSB SCARB2 SHTN1 SAMSN1 PPP1R26 AREG CYFIP2 SNAI2 POPDC3 RIPOR2 PLBD1 KRT7 CTDSPL KCNJ15 TGIF1 PCBD1 AVPI1 COL17A1 CXCL1 LCP1 CEP15 ADA TNC MAP1B PLAU RAB31 TAGLN FAT1 PTPRK RAB38 DSC3 DOCK10 PIK3AP1 INHBB RASEF PLOD2 PDLIM1 VEGFC DDR1 SGCE DSP FSTL1 NCKAP1 SUSD3 CALD1 KRT13 PLSCR1 IRF6 EGFR TNFAIP8 FN1 TIFA HLA-DPA1 NIBAN3 S100A16 PRR15 DLK2 ASAP2 VAV1 DKK1 MT1E TRIM2 SLFN11 PPARG GSDME HSPA1A SOWAHC BAG3 JUN LY6K PROSER2 EGR1 SLC27A2 RIN2 CTSZ SPRY2 LOX RGS20 S100A2 SLC44A3 TAF4B KRT14 ARHGEF5 UACA TACSTD2 TBC1D8 COL4A2 SPR MARCKS OVOL2 AJUBA GBP1 ME1 CCDC80 S100A14 GNAI1 CD44 EVI2B CD151 SH3PXD2B ASRGL1 SACS FKBP10 GIMAP2 POU2AF1 TRIP6 EPCAM SSBP2 SIX4 PRKAG2 COL5A2 PVRIG NLRP11 FBXO32 CAV2 ID2 GPX8 KRT15 CFAP251 BASP1 LMO2 KCTD3 CLDN1 ADGRA3 EPPK1 GNA11 AHNAK CLEC2D STEAP1 FOSL1 CTTN AKR1C1 TM4SF1 WWTR1 DNAJC12 ITGB2 COL4A1 MND1 MEST TSPAN13 ST6GALNAC2 PHLDA1 AP1M2 HOOK1 PAM CDH1 COL1A2 ZHX2 FERMT3 CASP1 DCBLD2 LAMC1 CLDN4 WWC1 SPATS2L C1R SERPINB3 COL11A1 DSG2 SACK1H ADM ARHGAP45 CD83 S100A13 OCIAD2 TSPAN8 RAB13 ATP1B1 NIBAN2 MMP1 BAIAP2L1 CD55 RAB32 LY75 CFL2 CDCA7 CD59 EFNA1 RASAL3 GBP3 ARHGEF10 RAI14 TPBG ITGA6 BLVRB KRT5 PALLD CEBPD VRK1 LITAF FOXC1 DUSP5 STAP2 FRMD6 OAF ALDH1A1 TUBB6 RAB25 ADRB2 HSPA2 ANXA1 HLA-DMB SPINT1 PLCG2 STC2 CD3D GRAP ESRP2 KRT6A E2F2 TOM1L1 GYPC CDC42EP3 TMEM45A KIF15 POGLUT3 GNG12 SEC11C SLC16A3 S100A7 RFTN1 IRF8 SELL CYBA MICALL2 FAT2 CTNNA1 SRGN FOXF2 WIPF1 TUSC3 MYO6 CD276 LCK AXL TIMP2 EMB CAST CDH3 SPARC RAB17 SRXN1 PCDH9 DDX60 ULBP2 GCSAM MECOM GPR160 MMP14 LIMCH1 BMP4 NEURL1B FAP ADAM9 ATF5 PAPSS2 BLM EFEMP2 RNF130 SLAIN1 CCND1 INHBA LGALS3BP UPP1 CAP2 ITGB1 CRAT PLK2 NPDC1 TLCD1 MBOAT2 ENAH COL3A1 CTSL FOXQ1 EPHA2 CAMSAP2 IL1B SGK1 OPTN GPX2 TNFRSF12A QPRT

Column: 41598_2025_23435_MOESM9_ESM.xlsx-GDSC_PDX_TCGA_DNA_REPi_EMC_5-FU-Gene_Symbol; 41598_2025_23435_MOESM9_ESM.xlsx-GDSC_PDX_TCGA_DNA_REPi_EMC_5-F2-Gene_Symbol
Genes (645): TPST1 RHOD CCN2 TBC1D10C AJUBA GNG12 C1S TMBIM1 CCND1 SERINC2 CPE NRN1 AXL SEMA3C CYBA TSPAN4 APP ST8SIA4 CD70 S100A16 F3 PTK2 MOB3A SVIL PDLIM1 ANKRD1 SRGN SH3D19 PRKD1 PLEK2 WIPF1 GNA11 SEMA3A C16orf54 RASAL3 PPIC HACD1 CD44 EGR1 LY75 LAMB2 PROSER2 PPARG POGLUT3 SLC16A4 ASPH MICALL2 TPM1 RILPL2 NUPR1 WDFY4 JAKMIP2 RASSF2 FNBP1 FERMT2 TAF4B PTPN6 VAV1 TRIM2 TSPAN13 WWC1 COL18A1 PLCL2 P3H4 CELF2 C1R PIK3CG ITGAL CD151 LAPTM5 RBM47 DUSP2 TRIP6 PXK IGF2BP2 WIPI1 STAT5A STEAP1 PPP1R26 GLCCI1 TSPAN8 BST2 KRT81 RBM38 ICAM2 CAV2 FLNC FES VIM SPARC HLA-DPB1 CRIM1 CDCP1 TUSC3 APBB1IP FOS SAMSN1 RRAS ITGA6 SDC1 SUSD3 ITPR1 ADGRA3 EXT1 NCKAP1 PLOD2 SERPINE1 RND3 CEP15 HLA-DQB1 PTPRF HCLS1 HTATIP2 EDN1 SACK1H LYN UGCG CYFIP2 FRMD6 S100A2 CORO7 FOXC1 LEF1 CORO1A GATA6 GPRC5A SYK ITPRIPL2 FJX1 ST6GALNAC2 MYO1C CCDC28B PMEPA1 PMP22 GDF15 ITGA4 PCBD1 DCBLD2 DOCK10 BAHCC1 BIN2 CKAP4 OAT TGFB1I1 TACSTD2 PLBD1 FAM241B ZNF462 KRT7 BATF BACE2 PTPRC CTTN ZNF22 MARCKS TM6SF1 BAMBI CALD1 TANC1 RAB25 C3 S100A14 CDS1 LRP11 IGFBP2 TMEM51 ERRFI1 FBXO43 FAT1 ME1 ACSL5 AKAP12 ASPHD1 MET ELF3 LAMC1 MYBL1 LRRC8C ST6GAL1 MGST1 GIMAP2 AHR MYO6 PRSS23 DOCK2 AIM2 RAB34 MYO1B SOX9 CLDN7 LIMCH1 DAB2 IFTAP RAB17 FUCA2 NTN4 PNMA8A HOXD13 ATP8B1 LAT2 ENC1 ADAM9 PTPRK ALDH1A3 C19orf33 ARHGEF10 AHNAK DKK1 AGR2 NRROS CDH3 CHI3L2 TCF4 MYB CXCL1 CLIP4 SLA FARP1 S100A4 CTSL EMP1 CAP2 GPX2 KLF4 CLEC2D DHRS3 CASP1 ALDH5A1 ATP9A PIMREG CTSZ UPP1 LGMN RGS20 TMEM45A PARVA IFI27 RAB13 YAP1 DENND2D SLC43A3 TLE1 CD276 IRAG2 SRXN1 AREG LOX PPM1H ARHGAP29 LPXN BLVRA RASEF FKBP10 HS3ST4 TNFRSF21 MYLK ALDH1A1 ADGRL2 NELL2 SLC43A1 FMNL2 MAP7 CNN3 MLPH PALLD IGFBP6 ARHGAP45 LAMA3 TWF1 SPR GIPC1 BLM TACC2 SH2D4A SH2D3C SLAIN1 TNNT1 TNFSF13B NRIP1 TSPAN33 EFEMP1 FTH1 PSMB9 PDP1 CBFA2T3 MAP1B CCDC80 VAMP8 CFL2 RBM11 NMU PRXL2A TUBB6 SERPINH1 SLFN11 SSBP2 BCAR3 FZD6 CTDSPL SERTAD4 SDC4 PTPRM CD53 GALNT3 INHBB GPC2 PLAT SULF2 DSG2 SCARB2 RIN2 CD59 QPCT COL8A1 FAM117A HTRA1 MND1 FOXQ1 CKB EPCAM KRT19 CCL3 SH3PXD2B TMC4 MITF NECTIN2 AP1M2 ANXA1 ANXA6 SNX7 RAI14 PTPN7 ARHGAP30 CENPV ARHGEF5 ACAP1 GNAI1 DLC1 ATF5 TNC ESRP2 B3GALNT1 FGFBP1 COL1A2 RNASEH2B S100A13 FNDC3B PLEKHA1 RAB32 GSTA4 TFPI RABGAP1L PPP3CC HVCN1 TUBB2A MEST TGIF1 ADAMTS1 KRT8 PINK1 MATN2 PLPP3 XYLT1 SNAI2 ST14 NECTIN3 FSTL1 LUM GNG7 PVRIG FERMT3 RAB11FIP5 FOSL1 SFN DDR1 ANXA3 TNFAIP3 CAMSAP2 MOCOS TPBG TESC PAPSS2 IQGAP2 TIFA RHPN2 MGST2 DHX32 SIX4 LGALS3 S100A6 TJP1 IFIT1 NLRC3 SERPINE2 IER3 TRIM22 TEAD4 WLS BMP4 TLCD1 CTHRC1 TNFRSF12A PRKAG2 CDKN2A ID4 SHROOM3 CD48 STARD10 KRTCAP3 MFAP4 JUN BAIAP2L1 NIBAN2 CXCR4 EMP2 VEGFC CRIP2 MYO1G ARHGDIB EAF2 HOOK1 CCND2 PAM AFAP1 FHL2 HSPA1A POPDC3 EPS8 CXCL2 CNTRL LAMB1 AKR1C2 PLAU FAM114A1 LGALS3BP METRN HES1 IRF8 TNF TSC22D1 AKNA PDGFC AASS SPINT2 SATB1 OSBPL1A CDH2 COL4A2 CTSS RAB31 CD74 AVPI1 NCF2 HSPB8 BCL11B PTGFRN TNFAIP8 MBOAT2 MAP4K1 TRAF3IP3 GRAMD2B NAV2 ICA1 ITGB1 ARMH1 ARID3A EMB LMO2 SYTL2 NUP210 TMEM131L ACTN1 SERPINB1 BLVRB TOM1L1 LCP1 AHNAK2 AEBP1 PLCG2 CTBP2 YES1 GSN GAS6 RUNX3 ANXA4 MECOM UACA JUP ANXA5 MEX3A ASAP2 HLA-DMA FBXO32 PHLDA1 PLEKHO1 TCIM CHST11 ADM PCDH9 ADA CNKSR3 NLRC5 HSPA2 SGK1 MYO1F ATP1B1 EPSTI1 GTF2IRD1 POU2AF1 KLK1 LIMA1 CD55 ADORA2B PXDN COL4A1 TM4SF1 SCG2 NFIB ENAH GAS1 LYL1 PYGL EPHA2 RGS16 KRT18 UGT3A2 CCN1 SGCE DUSP4 CDC42BPB SLC17A9 LSR CTNNA1 AMIGO2 CSK MEF2C RFTN1 ANXA2 CTSV AKR1C1 CLDN1 PHLDB2 SERPINB6 PLPP2 BCL9L HLA-DPA1 LARP6 IFI6 DEF6 ABCC3 TNFRSF11B SPATS2L ELF1 RUBCNL GAS2L3 VASN RAG1 PXDC1 PIK3AP1 TBC1D2 MGMT FLI1 CTSB KRT80 MYOF GPX8 GMFG IFI16 HSPA1B SOWAHC PDE7A PRKCB TGFBI BAG3 P2RX5 STAP2 MLF1 GOLM1 EVI2B IGFLR1 NR2F2 BATF3 ITGB2 COL3A1 TIMP2 SQOR SDC2 POU3F2 ITGA2 GCSAM SNX9 GULP1 LAMC2 P4HA2 LTBR IFI30 THAP10 DUSP23 THBS1 LMNA PREX1 PAWR KRT15 E2F2 LOXL1 TMEM98 TUBB2B CD9 FN1 ID2 MTCL1 BEND5 N4BP2L1 PTGR1 DSP NQO1 HYI CAPN2 GYPC WWC2 EFNA1 CDH1 GPRC5C PTN ID1 RCSD1 MDK SHTN1 CD3D NT5E CARD8 GALNT11 RHOBTB3 CLDN4 ITGB5 LAPTM4B HEBP1 PLK2 WWTR1 PAG1 KLF5 MGLL PTPN22 NPDC1 BDNF
